Source: Rummagene, which extracts columns of genes from supplementary tables. Genes are given as human symbols even where the study used another organism, and not in the table's order.

Genes (479): AAMDC ABCA10 ABO ACBD6 ACSM1 ACTG1 ACYP2 ADAM12 ADAMTS5 ADGRL2 AIG1 ALCAM ANK2 ANKHD1 ANKRD26 ANKRD36 ANKRD36B ANKRD36C ANKRD6 ANKS1A ANKUB1 AOPEP AP2B1 APPL2 ARGLU1 ARHGAP12 ARHGAP28 ARHGEF28 ARMCX4 ARMH4 ASB3 ASXL3 ATF7 ATM ATP2B4 ATP8A1 ATXN1 ATXN3 ATXN7L1 BBS9 BICD1 BICRAL BMERB1 BMPR1B BOC BPTF BTD BTF3 C2CD5 CACHD1 CALM2 CAPN7 CAV1 CBR4 CCBE1 CCDC171 CCDC3 CCDC66 CCNL2 CD22 CD302 CD46 CD99 CDH11 CDK13 CDKL1 CDON CEP192 CEP95 CERT1 CGGBP1 CHD2 CHD6 CHD9 CIRBP CLASP2 CLDN11 CLNS1A CNTN1 COA1 COL16A1 COMMD1 CPLANE1 CPQ CREB1 CRLF3 CSRNP3 CSTPP1 CTDSPL CTDSPL2 CTIF CTNNA3 CTNNAL1 CTNND1 CTTN CUL5 DCBLD2 DDX17 DDX5 DECR1 DENND2B DENND4C DENND5B DENND6A DISC1 DLG2 DMTF1 DNAAF9 DNAH14 DNM3 DOP1A DPF3 DPH6 DSE DSTN DYNC1H1 DYNC2I1 ECHDC2 ECM2 EDNRA EEF1A1 EEF1G EHBP1 EIF3E EIF4A2 EIF4B EML5 EMP2 ENOSF1 EPC1 EPN2 ESR1 ESR2 EXT1 FAM114A1 FAM227B FAM228B FARP1 FARS2 FAU FBXL13 FBXL7 FBXW4 FCHSD2 FGD4 FILIP1L FIP1L1 FLNB FNBP4 FNIP1 FOS FOXP2 FRMD4B FRS2 FUS GALK2 GALNT10 GASK1B GATAD1 GLI3 GOLGA8A GOLGA8B GPATCH8 GSE1 GSN GTF2IRD2B GULP1 H3-3A H3-3B HERC1 HGSNAT HIBADH HMGN3 HNRNPA1 HNRNPC HNRNPD HNRNPDL HNRNPR HOOK3 HSDL2 HSP90B1 HSPA1A HTRA1 IFNGR2 IFT88 IL1RAPL1 INVS ITGA9 ITGB8 JAK1 KALRN KANK2 KAT2B KAT6B KCNMB2 KIAA0319L KIAA1217 KIDINS220 KLC1 KLF12 KLHDC8A KMT5B LDB2 LGR4 LRMDA LRP1 LRRTM3 LTBP4 LUC7L2 LUC7L3 LYPLAL1 MACO1 MAGED1 MAGI2 MAK MAML3 MAOB MAPK8 MAST4 ME3 MEF2C METTL15 MGMT MGST3 MICAL3 MLXIP MRTFA MSH3 MTAP MTR MYH10 MYO10 N4BP2L2 NAALADL2 NACA NASP NCALD NCKAP5 NCOR2 NINL NKTR NOTCH2 NPAS3 NPHP3 NPM1 NR1D2 NR2F2 NR3C1 NR3C2 NRK NRP1 NRP2 NSRP1 NSUN6 NUBPL NUCLEOLIN NUMA1 NUP160 OFD1 OSBPL3 PAXBP1 PBRM1 PCDH11X PCED1B PCMTD1 PDCD6IP PDE5A PDGFC PDGFRA PDGFRB PDZD2 PDZRN3 PEG3 PER3 PFDN5 PHACTR2 PHACTR4 PHF14 PHYKPL PIBF1 PIGN PKNOX2 PLA2R1 PLXDC2 PNN POGZ POLR2J3 PPIP5K2 PPP1R12B PPP2R3A PPP3CB PRDM5 PRH1 PRKACB PRKAG2 PRKN PRKRIP1 PRMT2 PRPF40B PRPF8 PRSS23 PSIP1 PTEN PTMA PTPN4 PTPRS PWWP3A PWWP3B R3HDM2 RAB11A RABGEF1 RACK1 RAD50 RALGAPA2 RAPGEF6 RASA1 RASGRF2 RBFOX2 RBL2 RBM25 RBMS3 RBMX RCOR3 RDX RESF1 RFX7 RGS22 RIN2 RNF111 RNF13 RNF130 RNF169 RNF213 RNF38 ROBO1 ROBO2 ROR1 RORA RPAP2 RPRD2 RSRP1 RUFY3 RYK SCD5 SCP2 SDCCAG8 SECISBP2 SELENOP SEMA3C SEMA6D SEPTIN2 SEPTIN7 SERINC5 SERP1 SERPINB6 SERPINE2 SF3B1 SFPQ SGCD SGCE SHLD2 SHOC1 SIGLEC11 SIL1 SKP1 SLC25A12 SLC25A13 SLC60A2 SLC6A6 SLF2 SLTM SMAD4 SMG6 SMS SNCAIP SNED1 SNRNP70 SNX14 SNX2 SOBP SORBS2 SOS2 SP100 SPECC1 SPECC1L SPG11 SRPX2 SRRM1 SRRM2 SRSF11 SRSF3 SRSF5 SRSF7 SSBP3 ST3GAL3 STAU2 STK33 STT3B STX16 STXBP5L SUCLG2 SUGCT SUMF1 SUPT3H SYT1 SYTL4 TAFA2 TASOR TBC1D19 TBC1D22A TBC1D4 TBL1X TCF25 TDRD3 TENM4 TET2 TFCP2 THUMPD1 TLE4 TMEM14B TMEM87A TNRC18 TNRC6A TNS1 TNS3 TNXB TOMM7 TP53BP1 TPT1 TRAPPC12 TRERF1 TRIM24 TRMT11 TRPC1 TSPAN9 TTC14 TTC19 TTC8 TTLL3 TVP23C U2SURP UBA52 UBE2E3 UBXN8 URI1 USO1 USP48 VGLL4 VSTM4 VWA8 WDPCP WDR27 WDR59 WLS WSB1 XAF1 XRCC5 XRRA1 YLPM1 ZBTB46 ZC3H14 ZMIZ1 ZNF207 ZNF280D ZNF33A ZNF431 ZNF518A ZNF521 ZNF532 ZNF565 ZNF626 ZNF704 ZNF708 ZNF721 ZNF827 ZNF98 ZRANB2 ZRANB3 ZSWIM5
Column: ACEL-25-e70288-s001.xlsx-Middle_vs_Young_up_DEG-SC_DCN

Genes (575): ABI3BP ACAD11 ACAD9 ACOT11 ACOXL ACSS3 ACTN1 ADAMTS9 ADCY2 AFF3 AGAP1 AGBL5 AHNAK AKAP12 AKAP17A AKAP19 ALDH2 ALDH7A1 ANKH ANKHD1 ANKRD36 ANKRD36B ANKRD36C ANKS1A ANKS1B ANKUB1 ANO6 ANXA4 AOPEP AP3S2 AP4S1 ARGLU1 ARHGAP44 ARHGAP6 ARHGEF10 ARHGEF18 ARMCX4 ASAP2 ASB3 ASTN2 ATF7 ATG16L2 ATL2 ATP1A1 ATP1B1 ATXN3 ATXN7 AXL BBS1 BBS9 BICC1 BICD1 BICRAL BKGD BMERB1 BNC2 BTD C1QTNF7 C7 CABLES1 CACHD1 CACNA1C CACNA2D3 CACNB2 CALD1 CALM2 CAV2 CC2D2A CC2D2B CCDC170 CCDC171 CCDC183 CCDC200 CCND3 CCNH CCNL2 CD22 CD302 CDC40 CDH11 CDH3 CDON CDRT4 CELF2 CEMIP CEMIP2 CEP164 CEP68 CERT1 CFAP70 CFAP91 CFH CFI CHD4 CHD9 CHST15 CIRBP CLDN11 CLIP2 CLN5 CMYA5 CNIH3 CNPY2 CNTN4 COA1 COL12A1 COL14A1 COL1A1 COL1A2 COL4A3 COL4A4 COL5A1 COL6A1 COL6A2 COL6A3 COLEC12 COX20 CPED1 CPQ CRAMP1 CRLF3 CRMP1 CRTC3 CRYZL1 CSNK1G1 CTCF CTNND1 CYP51A1 CYSTM1 DCAF8 DDX17 DDX39B DDX60 DENND2A DENND5B DEPDC5 DGKB DIMT1 DIPK2A DIS3L DISP1 DLC1 DLG2 DMD DNAJC2 DOCK5 DOCK9 DOP1A DPF3 DRC9 DRG1 DSCAML1 DYNC2LI1 EBF1 ECHDC2 EEF1A1 EEF1AKMT2 EEF1G EFCAB13 EHBP1 EIF2B3 EIF4A1 EIF4ENIF1 EMC3 EML5 ENG ENOSF1 EPHA6 ERC2 EVA1C EXOSC10 EZH1 FAM149B1 FAM227B FAM228B FAM53B FANCC FAU FBN1 FBXL13 FBXO11 FBXO21 FILIP1L FIP1L1 FMN2 FMNL2 FNBP4 FNIP1 FNTB FOSB FOXL2NB FOXO3 FRMD4A FRY FSIP2 FTCDNL1 FXYD6 GABRG3 GALM GALNT10 GALNT17 GALNT18 GAREM1 GASK1B GATAD1 GATM GLI2 GLIS3 GMPR GNL3 GOLGA8A GOLGA8B GPATCH8 GPD2 GPSM2 GRM8 GSAP GTF2IRD2B GUCY1A2 H3-3A HDHD2 HEATR5A HERC1 HEXD HEY2 HIP1R HNRNPC HSPE1 ICA1L IDS IFI27L1 IFI44L IFNAR2 IFT172 IFT80 IGFBP5 IL1RAPL1 IL3RA ILRUN INSYN2A INVS IQCH IQCK ISYNA1 ITFG2 ITGB8 JAK1 JUP KAZN KCNMA1 KCNMB2 KIAA1671 KIRREL1 KLC1 KLF7 KLHDC10 KLHDC2 KLHDC8A KLHL23 KLHL28 KLRK1 KMT2D LAMA2 LAMB1 LARGE1 LDB2 LDLRAD4 LEPROT LMNA LRP1 LRP11 LRRC49 LRRC8C LRRC8D LRRTM3 LTBP4 LUC7L2 LUC7L3 LYRM2 MAGED2 MAK MAMLD1 MAOA MAOB MAP2 MAPK10 MATN2 MBOAT1 MED17 MEIS1 METAP1D MGMT MICAL3 MICU3 MLXIP MMP24 MOB3B MOK MRC2 MRNIP MROH7 MRPS28 MRTFA MRTFB MSH2 MSH6 MTAP MTERF4 MTG1 MTM1 MTUS1 MYCBP2 MYH11 MYLK MYO15B MYO1D MYO1F NAALADL2 NACA NALF1 NAPEPLD NASP NAV3 NCALD NCKAP5 NCOR2 NDUFB8 NECAB1 NEGR1 NEK11 NELFA NFIA NFIB NFIX NID2 NIN NKAIN2 NLGN1 NLGN4X NME2 NOTCH2 NPAS3 NPHP3 NPM1 NR1H4 NR2F2 NR3C2 NRP1 OBSL1 P2RX7 PALM2AKAP2 PBX3 PCDH11X PDE5A PDE8B PDGFRA PDGFRB PDZD2 PDZRN3 PEG3 PER1 PER3 PHACTR1 PHACTR4 PLA2G12A PLA2G5 PLA2R1 PLAAT3 PLCL2 PLEKHG1 PLPP3 PLXNA2 POLE2 POLR2J3 PPP1R15A PPP2CA PPP3R1 PRH1 PRKAG2 PRKG1 PRKRIP1 PROCR PRPF40B PRTG PRXL2A PSMA1 PTPRD PTPRJ PUDP PWWP3A PWWP3B R3HDM2 RAB11A RABGEF1 RABL6 RAD50 RAD9A RALGDS RAPGEF6 RASGRF2 RBFOX1 RBFOX2 RBM27 RBM4 RBMS3 RBMX RBPMS RESF1 REXO2 RFTN1 RGS22 RGS6 RHD RNF169 RNF180 ROBO2 ROBO3 ROR2 RORA RPA3 RPRD2 RUNX1T1 RYR2 S100PBP SANBR SARNP SCML1 SCN7A SDC2 SEC13 SEC14L2 SECISBP2 SEPTIN10 SEPTIN11 SEPTIN2 SEPTIN7 SEPTIN9 SERINC5 SETBP1 SFI1 SFPQ SH3D19 SH3PXD2A SH3RF1 SHOC1 SHROOM2 SIGLEC11 SIPA1L2 SLC16A4 SLC24A3 SLC25A45 SLC35A1 SLC35D4 SLC5A3 SLC60A2 SLC6A6 SLC71A1 SLC8B1 SLCO3A1 SLF2 SLIRP SMARCE1 SMIM7 SMOC2 SNED1 SNRNP70 SNX29 SOD2 SORL1 SOX6 SPACA6 SPATA13 SPDYE3 SPECC1L SPINT2 SPON1 SPTBN1 SRPX2 SRRM1 SRSF1 SRSF5 SRSF7 SSBP2 SSBP3 ST3GAL3 STAG1 STARD9 STRADA STX16 STX17 STXBP5L SULF2 SUMF1 SUMO2 SUSD3 SUSD4 SV2C SYNE1 SYNPO2 SYT1 SYT2 SYTL4 TACR1 TAFA2 TAFA5 TASOR TASOR2 TBC1D8 TBCEL TCEAL3 TCF25 TCHP TENM4 TGIF2 TIA1 TIMP2 TMBIM4 TMEM14B TMEM91 TNRC6B TNS1 TNXB TPCN1 TPM1 TPM2 TRERF1 TRMT10B TRMT11 TRPC6 TRPS1 TSBP1 TSHZ3 TSPAN5 TSPOAP1 TTLL3 TTN TUG1 TVP23C TYRO3 UBE2W UFSP2 UPP2 URGCP UTRN WT1 XAF1 XRRA1 ZFPM2 ZFYVE21 ZHX2 ZIM2 ZMYM6 ZNF207 ZNF208 ZNF251 ZNF274 ZNF280D ZNF331 ZNF37A ZNF410 ZNF483 ZNF506 ZNF544 ZNF552 ZNF559 ZNF565 ZNF587B ZNF626 ZNF655 ZNF66 ZNF737 ZNF814 ZNF846 ZNF875 ZRANB2
Column: ACEL-25-e70288-s001.xlsx-Middle_vs_Young_up_DEG-GC_ACOXL

Genes (373): AASS ABCA8 ABI3BP ACSM1 ADAMTS9 AFF3 AGAP1 AKAP12 AKAP17A AKT3 AMZ1 ANK2 ANKHD1 ANKRD36B ANKUB1 AOPEP AP3S2 AP4S1 ARHGAP26 ARHGAP6 ARHGEF10 ARHGEF28 ARMCX4 ASB3 ATF7 ATP13A3 ATP2B4 ATP8A1 ATP8B1 ATP9A ATXN1 ATXN7 AUTS2 BACH2 BBS9 BCL2L14 BICD1 BICRAL BMERB1 BMPR1B BMPR2 BRCC3 BTD C1QTNF7 CACHD1 CACNA2D3 CALD1 CALM2 CC2D2A CCN5 CD22 CD302 CDKL1 CDRT4 CELF2 CEMIP CEP68 CERT1 CHKA CHST15 CIRBP CLDN11 CLMP CLSTN2 CLTCL1 CMYA5 COL12A1 COL1A1 COL5A1 COL6A3 COX20 CPQ CRAMP1 CREB3L2 CRLF3 CRMP1 CSNK1E CSNK1G1 CTNNA3 CTNND1 CYP51A1 CYSTM1 DAPK1 DCAF8 DDX39B DENND2A DENND5B DEPDC5 DEPTOR DIP2C DLG2 DNAAF9 DNHD1 DNM3 DOCK5 DOP1A DRC9 DSCAML1 ECE1 ECHDC2 EDNRA EEF1A1 EEF1G EGR1 EHBP1 EIF4A1 EMC3 EPB41L1 EVA1C EVL FAM114A1 FAM227B FAM228B FAM53B FANCC FAU FBXL13 FBXL18 FBXO10 FBXO17 FBXO32 FHL2 FILIP1L FIP1L1 FKBP5 FMNL2 FNIP1 FOS FOSB FOXN3 FOXO3 FRMD4A FRMD4B FSIP2 FXYD6 GAB2 GASK1B GATA6 GATAD1 GLIS3 GLRX GNA14 GOLGA8A GOLGA8B GPATCH8 GPSM2 GREB1 GRK5 GTF2IRD2B H3-3A HERC1 HMGCS1 HSDL2 HSPE1 HTRA1 IFNGR2 IFT80 IGF1R IGFBP5 IL1RAPL1 IL7 ILRUN INSYN2A JAK1 KANK2 KAZN KCNMB2 KIAA1328 KLC1 KLF12 KLF7 KLHDC2 KLHL28 KLHL29 LARGE1 LEMD1 LHCGR LMOD1 LRMDA LRP1 LRRC8D LRRTM3 LSS LUC7L2 LYRM2 MACF1 MACROH2A2 MAK MAML3 MAOB MAP4K4 MCM9 MICAL3 MLXIP MMP24 MOB3B MRTFA MRTFB MSI2 MTAP MTERF4 MTG1 MYH11 MYLK MYO10 MYO15B MYO1F MYOCD MYRIP N4BP2L1 NCALD NCKAP5 NFIB NLGN1 NPAS3 NPHP3 NR3C2 NR4A1 NRG2 OBSL1 PALLD PARD3B PCED1B PCSK5 PDE10A PDE5A PDE8B PDGFRA PEG3 PER1 PER3 PHACTR3 PID1 PITPNC1 PITPNM2 PLA2G5 PLA2R1 PLCL1 PLCXD3 PLIN5 PLPP3 PLXNA2 POLR2J3 PPARG PPFIBP1 PPP1R10 PPP1R15A PPP3R1 PRH1 PRKAG2 PRPF40B PTPN21 PTPRM PWWP3A PWWP3B PYROXD2 RAB11A RABGEF1 RAD50 RAPGEF6 RASGRF2 RBFOX1 RBM27 RBM4 RBMS3 RESF1 RGS22 RHBG RHD RIN2 ROR1 ROR2 RORA RPA3 RPH3AL RUNX1 RUNX2 RYR2 SARNP SDC2 SEC14L2 SECISBP2 SEPTIN2 SEPTIN7 SEPTIN9 SERINC5 SETBP1 SFRP4 SGCZ SH3D19 SH3PXD2A SHISA6 SHOC1 SIGLEC11 SLC16A9 SLC24A3 SLC60A2 SLC6A6 SLC8B1 SLCO3A1 SMAD4 SMARCD3 SMG6 SMOC2 SNCAIP SNED1 SNRNP70 SOD2 SOX5 SPATA13 SPDYE3 SPECC1 SPECC1L SREBF2 SRGAP2 SRPX2 SRRM2 SRSF5 SSBP3 ST3GAL3 STAG3 STIM1 STK17A STK33 STRADB STX16 STXBP5L SVIL SYT1 TACR1 TAFA2 TASOR TASOR2 TBCEL TCEAL3 TCF25 TCF7L1 TENM4 THUMPD1 TM7SF2 TMEM14B TMEM164 TMEM266 TNRC18 TNS1 TNXB TPM2 TRMT11 TSBP1 TSHZ3 TSPAN9 TTC8 TTLL3 TTN TVP23C UBE2W UBXN8 UQCC5 WT1 XAF1 XRRA1 ZBTB16 ZFPM2 ZMIZ1 ZNF280D ZNF431 ZNF521 ZNF544 ZNF559 ZNF565 ZNF609 ZNF626 ZNF98
Column: ACEL-25-e70288-s001.xlsx-Middle_vs_Young_up_DEG-TC_STAR

Genes (697): AAMDC ABCA10 ABCA6 ABCA8 ABCG2 ABI3BP ABO ACBD6 ACSM1 ACSM3 ACSS3 ACYP2 ADAM12 ADCY1 ADCY4 AFF3 AGAP1 AHR AIG1 AMMECR1 AMZ1 ANK2 ANK3 ANKHD1 ANKRD36 ANKRD36B ANKRD6 ANKUB1 ANTXR1 ANTXR2 ANXA4 AOPEP AP4S1 APC APPL2 ARGLU1 ARHGAP10 ARHGAP6 ARHGEF28 ARMCX4 ARMH4 ASB3 ATF7 ATP2B4 ATP9B ATRNL1 ATXN1 ATXN7 ATXN7L1 AUTS2 BACH2 BBS9 BCAR3 BCL2 BCL2L14 BICC1 BICD1 BICRAL BMERB1 BMPR1A BMPR1B BNC2 BOC BTBD9 BTD BTF3 C7 CA4 CACNB2 CALD1 CALM2 CAPN2 CAPN7 CARS2 CAV2 CBFA2T2 CBR4 CC2D2A CCBE1 CCDC171 CCDC66 CCDC7 CCDC91 CCNC CCND3 CCNL2 CD22 CD302 CDC37 CDC42EP4 CDH11 CDKL1 CDON CDRT4 CEMIP CENPP CEP164 CEP192 CEP68 CEP95 CERT1 CFH CGGBP1 CHD2 CHD6 CHD9 CHKA CHL1 CIRBP CLASP2 CLDN11 CLMP CLNS1A CLSTN2 CLTA CMSS1 CNIH3 CNNM2 CNTN1 CNTRL COA1 COBLL1 COL12A1 COL1A1 COL1A2 COL5A1 COL5A2 COL6A1 COL6A3 COMMD1 COMMD10 COX20 CPED1 CPQ CPVL CRLF3 CRMP1 CSNK1G1 CSRNP3 CSTPP1 CTDSPL CTDSPL2 CTNNA3 CTNND1 CYFIP1 CYSTM1 DAPK1 DCAF8 DCBLD2 DDX39B DDX5 DECR1 DENND2A DENND2B DENND5B DEPTOR DGLUCY DHRS3 DHX32 DIP2C DIPK2B DLG2 DMD DNAH14 DNAJC2 DNAJC9 DNASE1 DNMT3A DOCK5 DOP1A DPF3 DPH6 DPYSL3 DRC9 DSCAML1 DSE DST DYNC2H1 EBF1 ECHDC2 ECM2 EDNRA EEF1A1 EEF1G EFCAB13 EFHC1 EGR1 EHBP1 EHD4 EHMT1 EIF2B3 EIF4A1 EMC3 EML5 ENAH ENOSF1 ENTREP1 EPB41L2 EPC1 EPHA6 ERICH1 ERRFI1 ESR1 ETFA EVL EXT1 EZH1 FAM114A1 FAM13C FAM227B FAM228B FAM53B FARP2 FARS2 FAU FAXDC2 FBN1 FBXL13 FBXO31 FBXO32 FBXW4 FHIT FHL2 FIGN FILIP1L FIP1L1 FKBP5 FLNB FLRT2 FNBP4 FNIP1 FOS FOSB FOXO3 FOXP2 FRMD4B FRS2 FTL FUS GAB2 GALNT10 GALNT11 GALNT17 GALNT7 GASK1B GATA4 GATA6 GATAD1 GBF1 GGA2 GLI2 GLI3 GLRX GOLGA8A GOLGA8B GPATCH8 GPC6 GPCPD1 GPSM2 GREB1 GREB1L GTF2IRD2B H3-3A H3-3B HECTD1 HERC6 HGSNAT HIBADH HIVEP3 HLF HMGB1 HNRNPA1 HNRNPC HNRNPD HS2ST1 HS3ST1 HS6ST1 HSDL2 HSPE1 IFI44L IFNGR2 IFT88 IGF1R IGFBP5 IL1RAPL1 ILF3 ILRUN INSYN2A INVS IQCK IREB2 ITPR1 JAK1 JUN KANK2 KAT6B KAZN KCNMA1 KCNMB2 KCNT2 KDM1A KDM3B KIAA0319L KIAA1328 KIAA1958 KLC1 KLF12 KLHDC1 KLHDC10 KLHDC2 KLHDC8A KLHL28 KLHL4 KMT5B LAMA2 LATS1 LGR4 LMNA LPAR6 LRMDA LRP1 LRRC8C LRRTM3 LTBP4 LUC7L2 LUC7L3 MACO1 MAGED1 MAGI2 MAK MAML3 MAOB MAP3K20 MATN2 MAU2 MAX MCM9 MDFIC ME3 MEIS1 METTL16 MFF MFSD6 MGST3 MICAL3 MINK1 MITF MLLT3 MLXIP MMP24 MMS19 MOB3B MRTFA MRTFB MSH2 MSH3 MSH6 MSI2 MTAP MTCL2 MTERF4 MYH10 MYH11 MYLK MYO15B NAALADL2 NACA NALF1 NASP NAV3 NBPF11 NCALD NCAM1 NCK2 NCKAP5 NCOR2 NDUFAF6 NEGR1 NEO1 NFYC NIBAN1 NINL NIPAL2 NIPSNAP2 NLGN1 NLGN4X NMD3 NME7 NOTCH2 NPAS3 NPHP3 NPM1 NPRL3 NR1D2 NR3C2 NRG2 NUBPL NUP160 P3H2 PALLD PALM2AKAP2 PARD3 PARD3B PARN PARVA PBX3 PCDH11X PCED1B PCSK5 PDCD4 PDE5A PDE7A PDGFC PDGFRA PDZRN3 PDZRN4 PEG3 PER1 PER3 PFDN5 PGR PHACTR4 PHYKPL PID1 PIGC PIGL PIK3R1 PITPNM2 PKD2 PKNOX2 PLA2G5 PLA2R1 PLCL2 PLD1 PLEKHH2 PLXDC2 PNN POLR2J3 PPIP5K2 PPP1R10 PPP1R12B PPP1R15A PPP2R3A PPP3R1 PRDM2 PRDM5 PRH1 PRKCA PRKG1 PRKN PRKRIP1 PROCR PRPF40B PRPF8 PRSS48 PSD3 PSMA3 PTCD3 PTPN13 PTPN21 PTPRD PTPRS PWWP3A PWWP3B QTMAN R3HDM2 RAB11A RABGEF1 RAD50 RAD51B RAD9A RAPGEF6 RAPH1 RASA1 RBL2 RBM4 RBMS3 RBMX RCL1 RELCH REPS1 RESF1 RHD RIGI RILPL1 RNF111 RNF13 RNF150 RNF169 RNF38 ROBO1 ROBO2 ROR1 RORA RPH3AL RPP38 RPRD2 RSRP1 RUFY1 RUFY3 RUNDC3B RYR2 SARNP SCAF8 SCD5 SCFD2 SCMH1 SCML1 SCN7A SCP2 SDC2 SDK1 SEC31A SECISBP2 SEMA3C SEPTIN10 SEPTIN11 SEPTIN2 SEPTIN7 SEPTIN9 SERINC5 SERP1 SETBP1 SF3B1 SFPQ SGCD SGCE SGK1 SH3BP4 SH3D19 SH3PXD2A SHISA6 SHLD2 SHOC1 SHPRH SIGLEC11 SIL1 SIMC1 SLC24A3 SLC25A12 SLC25A17 SLC60A2 SLC6A6 SLC7A14 SLC9A9 SLCO2B1 SLIRP SMAD3 SMAD4 SMG6 SMIM14 SMOC2 SMS SMURF1 SNCAIP SNED1 SNRNP70 SNX29 SOBP SOD2 SORBS2 SOX5 SPATA1 SPATA13 SPC25 SPDYE2 SPDYE3 SPECC1 SPECC1L SPG11 SPG7 SPIN1 SREBF2 SRPX2 SRRM1 SRRM2 SRSF11 SRSF5 SRSF7 SSBP2 SSBP3 ST3GAL3 ST3GAL4 STAT2 STK17A STK33 STK39 STRADB STX16 STXBP5L SUGCT SULF2 SUMF1 SUPT3H SVIL SYNE1 SYNPO2 SYT1 SYTL4 TACR1 TAFA2 TAMM41 TASOR TASOR2 TASP1 TBL1X TCF25 TCHP TENM4 TFDP2 THOC1 THUMPD1 TLN2 TMBIM4 TMEM14B TMEM168 TMEM87A TMLHE TNRC6A TNRC6C TNS1 TNS3 TNXB TOGARAM1 TOMM7 TP53BP1 TPM1 TPM2 TRAPPC12 TRERF1 TRIM13 TRIM24 TRMT10B TRMT11 TRPC1 TRPS1 TSBP1 TSHZ2 TSHZ3 TSNAX TTC1 TTC19 TTC3 TTC8 TTLL3 TTN TUBGCP3 TUG1 TVP23C TYW1 UBE2W UBXN2A UBXN8 UNK URI1 USP40 UST VGLL4 VSTM4 VWA8 WDFY2 WDPCP WDR20 WDR73 WIPF3 WLS WSB1 WWOX XAF1 XPO4 XRCC5 XRRA1 ZBTB16 ZC3H14 ZEB2 ZFPM2 ZKSCAN1 ZMIZ1 ZNF280D ZNF302 ZNF33A ZNF33B ZNF37A ZNF431 ZNF506 ZNF544 ZNF565 ZNF618 ZNF626 ZNF704 ZNF814 ZNF827 ZNF98 ZRANB2 ZRANB3 ZSWIM5 ZZEF1
Column: ACEL-25-e70288-s001.xlsx-Middle_vs_Young_up_DEG-EDC_VWF

Genes (169): A2M ACTG1 ADCY4 AFAP1L1 AHR ANKHD1 ANKRD36 ANKRD36B ANKRD36C ANKUB1 AOPEP ARGLU1 ARHGAP24 ARL4A ARMCX4 ASB3 ATF7 B2M BBS9 BCL2L14 BMERB1 BTD BTF3 CALM2 CAV1 CCBE1 CCSER1 CD59 CDH11 CEP68 CERT1 CFH CHURC1 CIRBP COBLL1 CRLF3 CTDSPL CTNND1 CYYR1 DDX39B DDX5 DIPK2B DLG2 DOP1A DPH6 ECSCR EEF1A1 EEF1G EHBP1 EHD4 EIF4A1 EMCN ENOSF1 FAU FILIP1 FILIP1L FIP1L1 FKBP1A FNIP1 FRMD4A GASK1B GOLGA8A GOLGA8B H3-3A H3-3B HERC6 HLA-C HLA-DRA HLA-DRB1 HSPE1 IFI27 IFI44 IFI44L IFNAR2 IL33 INSYN2A ITPRID2 KAZN KIAA1328 LAMA2 LDB2 LEPROT LGR4 LPAR6 LRMDA LRRC8C LUC7L2 LUC7L3 MRTFA MRTFB MX1 NAALADL2 NACA NASP NAV3 NCALD NIBAN1 NME2 NPAS3 NPDC1 NPM1 NPNT PALM2AKAP2 PCDH11X PCED1B PCMTD1 PDE5A PFDN5 PIK3R3 POLR2J3 PPP3R1 PRH1 PRKN PRSS23 PTMA PTPRB RABGEF1 RAPGEF6 RBMS3 RCAN2 RELCH RESF1 RIGI RORA RSRP1 RUNDC3B RUNX1T1 SAMD9L SECISBP2 SEPTIN11 SEPTIN2 SEPTIN7 SGCD SHOC1 SLC4A4 SLC5A4 SLC60A2 SNED1 SORBS2 SPARCL1 SPATA13 SPECC1L SRRM1 SRSF5 SRSF7 ST3GAL3 STAT1 STX16 SUMO2 TASOR2 THSD4 TMBIM4 TMEM14B TNFSF10 TOMM7 TPT1 TRIM13 TRMT11 TSPAN7 TTC28 TUG1 TVP23C UPF3A VIM WWOX XAF1 XRRA1 ZNF280D ZRANB2
Column: ACEL-25-e70288-s001.xlsx-Middle_vs_Young_up_DEG-EDC_CLDN5

Genes (480): A2M ABCA10 ACSM1 ACSM3 ACSS2 ADAM12 ADCY4 ADGRF5 ADGRL2 AFF3 AGAP1 AKAP13 ALPK1 AMZ1 ANK2 ANK3 ANKDD1A ANKHD1 ANKRD36B ANKRD36C ANKUB1 ANTXR1 ANXA1 AOPEP AP4S1 APBA1 ARGLU1 ARHGAP10 ARHGAP18 ARHGAP28 ARHGEF10 ARHGEF3 ARK2C ARL6IP1 ARPC1A ARRB1 ASB3 ASTN2 ATF7 ATP6V1D ATXN7 BBS9 BCL2 BCL2L1 BCL2L14 BICC1 BICD1 BKGD BMERB1 BMPR1B BNC2 BTD CACHD1 CACNA2D3 CACNB2 CALD1 CALM2 CARMIL1 CC2D2A CCBE1 CCDC12 CCDC178 CCDC60 CCDC7 CD302 CD34 CD59 CDH11 CDON CDRT4 CELF2 CEMIP CEP68 CERT1 CFAP54 CFI CHD4 CHSY3 CIRBP CLASP2 CLDN11 CLN5 CLSTN2 CMKLR2 CNIH3 CNPY2 COA1 COL23A1 COL5A1 COL5A2 COPS5 CPED1 CRAMP1 CRLF3 CRPPA CRYZL1 CSNK1G1 CSRNP3 CTNNA3 CTNND1 CUEDC1 CYP46A1 CYSTM1 DAB2 DCAF8 DDB2 DDR2 DDX39B DDX5 DENND2B DENND5B DEPDC5 DIPK2B DISC1 DISP1 DLC1 DMD DNAH14 DNHD1 DOCK10 DOCK8 DOP1A DPF3 DRG1 DSE DST DTNA DYSF ECHDC2 ECSCR EEF1AKMT2 EEF1G EHD4 EIF2S3 EIF4A1 ELK3 ELN EMC3 EMID1 EML1 EML4 ENOSF1 EPHB1 ESR1 ESR2 ETS2 EXT1 EYA1 FAM13A FAM228B FAM43A FAM53B FASTKD2 FAU FGD4 FILIP1L FIP1L1 FKBP1A FLCN FLRT2 FLT4 FNIP1 FRMD4A FRMD6 FSCN1 FXYD6 FZD4 GABRG3 GASK1B GATA4 GATAD1 GFOD1 GLIPR2 GLT8D2 GOLGA8A GOLGA8B GPC6 GPRIN3 GREB1 GRIA1 GYPC H3-3A HDAC9 HIVEP3 HMGXB3 HNRNPC HS2ST1 HYCC1 IFI27 IFI44 IFT80 ILRUN INKA2 INPP5D INSYN2A IQGAP2 ITGA2 ITGA9 ITPR2 JAK1 KANK3 KAZN KCND2 KCTD1 KDM4A KDR KIAA1217 KIAA1328 KIAA1671 KIF26B KLHDC10 KLHDC8A LAMA2 LAMA4 LAMB1 LARS1 LDLRAD3 LEPROT LMCD1 LOXHD1 LRMDA LRRC4C LRRC8C LUC7L2 MAGED1 MAGI2 MAK MAML3 MAP2K6 MAP3K13 MAP4K4 MAST4 MCC ME3 MEIS1 METTL16 MGLL MGMT MGST2 MMP24 MMS19 MRPS28 MRTFA MRTFB MSI2 MTAP MTCL2 MTG1 MTSS1 MYH9 MYO15B MZF1 NALF1 NAV1 NAV3 NCALD NCAM1 NCKAP5 NCOR2 NEDD8 NIBAN1 NID2 NME2 NOD1 NPHP3 NPNT NRG2 NRP1 NT5E NUBPL NUP42 NUP88 OAF OAZ1 OLFML2A ORC3 OSBP2 PALD1 PALM2AKAP2 PAQR3 PBX1 PBX3 PCDH12 PCDH7 PCDH9 PCSK5 PCSK6 PDE5A PDGFA PDGFRA PDZRN3 PHACTR4 PHYKPL PID1 PLA2G4C PLCL1 PLCL2 PLD1 PLD3 PLEKHG1 PLEKHG3 PLEKHH2 PLPP3 PNKP PNN POLR2J3 PPM1F PPP2CA PPP3R1 PRAG1 PRH1 PRKCA PRKCI PRKN PRORP PRR5L PRRG1 PRSS23 PRXL2A PSD3 PSMA1 PSMA3 PSMA6 PTPRG PTRH2 PTX3 PUDP PWWP3A PWWP3B RAB11FIP5 RABGEF1 RAD50 RALA RANBP17 RAPGEF5 RAPGEF6 RASGRF2 RBFOX2 RBM27 RBM4 RBMS3 RELCH RESF1 REXO2 RGL1 RIN2 RNASEK RNF111 RO60 ROBO1 ROBO2 ROBO4 ROR1 RORA RTN1 RUFY3 RYR2 SAMD5 SARNP SCFD2 SCN9A SCP2 SEC13 SEC31A SECISBP2 SEMA3C SEPTIN10 SEPTIN11 SEPTIN2 SEPTIN6 SEPTIN7 SEPTIN9 SERINC5 SGCD SH2B3 SH2D3C SH3BP5 SH3PXD2A SH3RF3 SHB SHC1 SHOC1 SLC20A2 SLC25A12 SLC27A3 SLC35A1 SLC35A3 SLC35E4 SLC60A2 SLC9A9 SLFN5 SMARCE1 SMYD2 SMYD3 SNED1 SOD2 SOX5 SPATA1 SPATA13 SPATA6 SPDYE2 SPECC1L SPRED1 SPRED2 SRP19 SRPX2 SRSF5 ST3GAL3 STAB2 STK33 STRADA STRADB STS STX16 SUCLG2 SUMO2 SYNE1 SYNPO2 TACR1 TAFA2 TAMM41 TASOR TASOR2 TASP1 TBC1D19 TBCEL TENM4 THSD4 THSD7A THUMPD1 TIA1 TJP2 TMBIM4 TMEM131L TMEM14B TMEM220 TMLHE TNS3 TNXB TRAPPC9 TRIM2 TRIM22 TRIM5 TRMT11 TRNT1 TSEN2 TSNAX TSPAN11 TSPAN18 TTC8 TTLL3 TTN TUG1 TVP23C UBE2W UNC5B UQCC5 URGCP USP40 VEPH1 WDR12 WIPF1 XAF1 XRRA1 XXYLT1 YJU2B ZBTB7C ZEB2 ZNF10 ZNF280D ZNF37A ZNF506 ZNF544 ZNF552 ZNF559 ZNF565 ZNF608 ZNF626 ZNF875 ZRANB3
Column: ACEL-25-e70288-s001.xlsx-Middle_vs_Young_up_DEG-EDC_TFF3

Genes (269): ACACB ACSM1 ADAM12 ADGRL3 AGAP1 AHNAK ANKHD1 ANKRD36 ANKRD36B ANKRD36C ANKUB1 AOPEP ARGLU1 ARHGEF28 ARMCX4 ARMH4 ASB3 ATF7 ATP2B4 ATP8B1 ATRNL1 BBS9 BCL2L14 BICD1 BICRAL BMERB1 BMPR1B BTD C1QTNF7 C2CD2 CACHD1 CALM2 CAV1 CAV2 CC2D2A CCBE1 CCDC3 CCNL2 CD22 CD302 CDH11 CDON CEMIP CERT1 CHST15 CIRBP CLDN11 CLMP CLNS1A CNNM2 COL16A1 CRLF3 CSNK1G1 CSRNP3 CTNNA3 CTNND1 DAPK1 DENND2B DENND5B DISC1 DLG2 DNAH14 DNM3 DOCK10 DOCK5 DOP1A DPF3 DSCAML1 DSE ECHDC2 ECM2 EDNRA EEF1A1 EEF1G EGR1 EMC3 EML5 ESR1 ESR2 EVL EXT1 FAM228B FARP1 FAU FBXL13 FBXL7 FCHSD2 FHIT FHL2 FILIP1L FIP1L1 FLRT2 FNIP1 FOS FOSB FOXN3 FRMD4A FRMD4B GAB2 GALK2 GALNT10 GATA4 GATAD1 GOLGA8A GOLGA8B GPC6 GPSM2 GRID1 GSE1 GSN GTF2IRD2B H3-3A H3-3B HMGB1 HSDL2 HSPA1A HSPE1 IDS IFNGR2 IGF1R IL1RAPL1 IL7 INSYN2A JAK1 KAZN KIAA1217 KIAA1958 KLHDC8A KLHL28 KLHL29 KLHL4 LDB2 LGR4 LRMDA LRRTM3 LUC7L2 LUC7L3 MAK MAML3 ME3 MLXIP MRTFA MRTFB MSI2 MTAP MTERF4 NALF1 NASP NCALD NCKAP5 NCOR2 NR3C1 NR3C2 NRP1 NTN4 NTRK2 PALM2AKAP2 PCED1B PDE1A PDE5A PDGFC PDGFRA PDZD2 PEG3 PHACTR4 PKNOX2 PLCXD3 PLXDC2 PNN POLR2J3 PPFIBP1 PPP1R15A PPP3R1 PRH1 PRKCA PRPF40B PRSS23 PWWP3A PWWP3B R3HDM2 RABGEF1 RAD50 RAPGEF6 RASGRF2 RBL2 RBMS3 RBMX RESF1 RGS6 RHD RIN2 RNF169 ROBO1 ROBO2 ROR1 RORA RSRP1 RUNX1T1 RYK SARNP SCD5 SECISBP2 SEMA3C SEPTIN11 SEPTIN2 SEPTIN7 SFMBT2 SFPQ SGCD SHOC1 SIGLEC11 SIPA1L2 SLC60A2 SLC6A6 SLC8A1 SMAD4 SMARCA2 SNED1 SNRNP70 SOBP SORBS2 SPECC1L SPG11 SRPX2 SRRM2 SRSF11 SRSF5 SRSF7 ST3GAL3 STAMBPL1 STAU2 STK17A STK33 STX16 SUMF1 SYT1 TAFA2 TASOR2 TBC1D4 TENM4 THUMPD1 TMEM14B TNS3 TNXB TRERF1 TRIM13 TRMT11 TSHZ2 TSPAN5 TSPAN9 TTC3 TTLL3 TTN TVP23C VGLL4 XAF1 XRRA1 ZKSCAN1 ZMIZ1 ZNF280D ZNF431 ZNF462 ZNF521 ZNF544 ZNF565 ZNF704 ZNF98 ZRANB2 ZSWIM5
Column: ACEL-25-e70288-s001.xlsx-Middle_vs_Young_up_DEG-SMC_TAGLN

Genes (116): ANKHD1 ANKUB1 AOPEP ARHGAP18 ARHGEF10 ASB3 ATF7 BMERB1 BNC1 BTD CALB2 CALD1 CALM2 CAMK1D CD302 CERT1 CFH CFI CHURC1 CLDN11 CRIP1 CRLF3 CTNNA3 CTNND1 DAB2 DDX39B DDX5 DIPK1A DISP1 DOP1A EEF1G FERMT1 FILIP1L FIP1L1 FLRT2 FNIP1 H3-3A HEATR5A HOXD3 HSP90AA1 HSPE1 IFT80 ITLN1 JAK1 KCNIP4 KCNT2 KCTD8 KLHDC8A LAMA4 LRMDA LRRTM3 LUC7L2 MAK MIF MINDY4 MRTFA MRTFB MTAP MYLK NALF1 NAV3 NFASC NME2 NPHP3 NSD3 PDE5A PHACTR1 POLR2J3 PPP3R1 PRH1 PRKG1 PTGIS PWWP3A PWWP3B RABGEF1 RAD50 RAPGEF6 RBFOX1 RBMS3 RESF1 RHD RUNX1T1 RYR2 SEMA3C SEPTIN10 SEPTIN2 SEPTIN7 SEPTIN9 SHB SHOC1 SLC39A8 SLC60A2 SLIT3 SOD2 SPECC1L SRPX2 SSBP3 ST3GAL3 ST6GALNAC3 STX16 SVEP1 SYT1 TAFA2 TASOR TASOR2 TJP2 TLE5 TMBIM4 TMEM14B TMSB4X TRMT11 TTLL3 TVP23C UBE2W ZNF544 ZNF626
Column: ACEL-25-e70288-s001.xlsx-Middle_vs_Young_up_DEG-EpiC_IGFBP6

Genes (416): ABCA10 ABO ACAT1 ACSM1 ACSM3 ACSS3 ADAM12 ADAMTS9 AFF3 AGAP1 AMZ1 ANK2 ANKHD1 ANKS1A ANKUB1 ANTXR1 AOPEP AP4S1 APBB2 ARHGAP10 ARHGAP6 ARHGEF28 ARHGEF9 ARMCX4 ARNT2 ASB3 ATF7 ATP8B1 ATRNL1 ATXN7 AUTS2 BBS9 BCL2L14 BICC1 BICD1 BMERB1 BMPR1B BNC2 BTD C1QTNF7 C2CD2 C7 CACHD1 CACNA1C CACNB2 CALD1 CALM2 CAMSAP2 CAV2 CBR4 CC2D2A CCBE1 CD22 CD302 CDC42BPA CDH11 CDKL1 CDRT4 CEMIP CEP112 CERT1 CFH CHURC1 CIRBP CLDN11 CLMP CLSTN2 CMSS1 CNTLN COL12A1 COL14A1 COL16A1 COL18A1 COL6A3 CRAMP1 CRLF3 CRMP1 CSNK1G1 CSRNP3 CTIF CTNNA3 CTNND1 CYSTM1 DAB2IP DAPK1 DCAF8 DCBLD2 DDX39B DDX5 DECR1 DENND2A DENND2B DENND5B DEPDC5 DEPTOR DIP2C DIPK1A DLG2 DMD DNAAF9 DNAH14 DOCK1 DOCK4 DOCK5 DOK6 DOP1A DPF3 DPH6 DRC9 DSCAML1 DUOX1 DYNC2I1 EBF1 ECHDC2 ECM2 EDNRA EEF1AKMT2 EEF1G EFCAB13 EFNA5 EGFR EGR1 EHBP1 EIF4A1 EMC3 EML5 ENOSF1 EPHA6 ESR1 ESR2 EXT1 FAM114A1 FAM227B FAM53B FARP1 FBN1 FBXL13 FBXL7 FGD4 FHIT FHL2 FILIP1L FIP1L1 FMNL2 FNIP1 FOS FOSB FOXO3 FOXP2 FRMD4B FRS2 GAB2 GALM GALNT17 GASK1B GATA4 GATA6 GLI3 GLIS3 GLRX GMPR GNA14 GOLGA8A GOLGA8B GPC6 GPSM2 GREB1 GREB1L GSE1 H3-3A HLF HSDL2 HSPE1 IFNGR2 IGF1R IL1RAPL1 IL7 ILRUN INSYN2A ITGA9 ITSN1 JUN KALRN KAZN KCNIP4 KCNMB2 KCNT2 KLHDC8A KLHL29 KLRK1 LAMA2 LDB2 LGR4 LIMCH1 LONP2 LRMDA LRP1 LRRTM3 LUC7L2 MAGI2 MAK MAML3 MAOB MAST4 MCC ME3 MICAL3 MITF MLXIP MMP24 MOB3B MRTFA MRTFB MSI2 MTAP MTG1 MTHFD1L MTUS1 MYH10 MYH11 MYO10 MYRIP NAALADL2 NAV2 NAV3 NCOR2 NFIB NHS NIBAN1 NINL NLGN4X NPAS3 NRK NRP1 NRP2 NSRP1 PARD3 PARD3B PARVA PAWR PAXBP1 PBX1 PBX3 PCDH11X PDE5A PDGFC PDGFRA PDK4 PDZRN3 PEG3 PER3 PGR PHACTR3 PID1 PKNOX2 PLA2G5 PLCXD3 PLD1 PLEKHA5 PLPP1 PLPP3 PLXDC2 POLE2 POLR2J3 PPFIBP1 PPP1R15A PPP2CB PPP3R1 PRDM5 PRH1 PRKG1 PRKN PROCR PRPF40B PRSS23 PSD3 PTK2 PTPN21 PTPRG PTPRS PWWP3A PWWP3B RAB11A RABGEF1 RAD50 RAPGEF6 RAPH1 RASAL2 RASGRF2 RBFOX2 RBM27 RBM4 RBMS3 RBPMS RCL1 RDX RELCH RESF1 RGL1 RGS22 RHD RIN2 RNF150 RNF169 ROBO1 ROR1 ROR2 RPH3AL RUFY3 SARNP SCD5 SCMH1 SEC13 SEC14L2 SEMA3C SEPTIN2 SEPTIN6 SEPTIN7 SEPTIN9 SGCD SH3D19 SHISA6 SHOC1 SIGLEC11 SLC16A9 SLC25A13 SLC60A2 SLC6A6 SLC7A14 SLC8B1 SMIM7 SMOC2 SNCAIP SNED1 SOBP SOD2 SORBS2 SOX5 SPARCL1 SPATA13 SPDYE2 SPECC1 SPECC1L SRPX2 SRSF5 SSBP3 ST3GAL3 ST3GAL4 STK33 STX16 STXBP5L SUGCT SUMF1 SVIL SYNPO2 SYT1 SYTL4 TACR1 TAFA2 TASOR TASOR2 TBC1D4 TCF4 TCF7L1 TCF7L2 TCHP TEAD1 TENM4 THSD7A THUMPD1 TMEM14B TNRC18 TNS1 TNXB TRIM24 TRMT10B TRMT11 TRPC1 TSBP1 TSHZ2 TSHZ3 TSPAN9 TTC1 TTC19 TTC28 TTC8 TTLL3 TUG1 TVP23C UACA UBE2W UBXN8 UGGT2 USP40 WDFY3 WIPF3 WLS WT1 WWTR1 XRRA1 YAP1 ZFPM2 ZMIZ1 ZNF280D ZNF385B ZNF462 ZNF506 ZNF521 ZNF544 ZNF565 ZNF608 ZNF626 ZNF704 ZNF98 ZNRF3 ZRANB3
Column: ACEL-25-e70288-s001.xlsx-Middle_vs_Young_up_DEG-T_CD2

Genes (582): AASS ABCA10 ABCA6 ABCA8 ABI2 ABI3BP ABLIM1 ABO ACACB ACO1 ACSM1 ACSM3 ACSS3 ADAM12 ADAMTS12 ADAMTS16 ADAMTS9 ADGRL2 AFDN AFF3 AGAP1 AHDC1 AKAP12 AKAP17A AKT3 AMZ1 ANK2 ANK3 ANKHD1 ANKRD28 ANKRD36B ANKUB1 ANTXR1 AOPEP AP4S1 APBB2 ARGLU1 ARHGAP10 ARHGAP6 ARHGEF12 ARHGEF18 ARHGEF28 ARMH4 ARNT2 ASAP2 ASB3 ASXL3 ATF7 ATP8A1 ATP8B1 ATRNL1 ATXN7 AUTS2 BACH2 BBS9 BCL2L14 BICC1 BICD1 BICRAL BMERB1 BMPR1A BMPR1B BNC2 BTD C2CD2 C7 CACHD1 CACNA2D1 CACNA2D3 CACNB2 CADPS2 CALD1 CALM2 CARMIL1 CBR4 CC2D2A CCBE1 CCDC200 CD22 CD302 CDC42BPA CDH11 CDKL1 CDON CDRT4 CEMIP CEP112 CEP164 CERT1 CFH CHD2 CHD6 CHL1 CIRBP CLDN11 CLMP CLSTN2 CMSS1 CMYA5 CNIH3 CNKSR3 CNTN1 CNTNAP2 COA1 COL12A1 COL14A1 COL16A1 COL18A1 COL1A1 COL1A2 COL4A2 COL5A1 COL5A2 COL6A1 COL6A2 COL6A3 CRAMP1 CREB3L2 CRIM1 CRLF3 CRMP1 CSNK1G1 CSRNP3 CSTPP1 CTBP2 CTDSPL2 CTIF CTNNA3 CTNND1 CTTN DAB2 DCAF8 DCBLD2 DDR2 DDX39B DENND2A DENND2B DENND5B DISP1 DLC1 DLG2 DLG5 DMD DNAH14 DNM3 DOCK1 DOCK5 DOCK9 DOK6 DOP1A DPF3 DPYSL3 DRC8 DSCAML1 DYNC2H1 EBF1 ECE1 ECHDC2 ECM2 EDNRA EEF1AKMT2 EEF1G EFCAB13 EFNA5 EGFR EGR1 EHBP1 EIF2B3 EIF4A1 EMC3 EML5 ENAH ENG ENO4 ENOX1 EPHA6 EPN2 ERRFI1 ESR2 EVA1C EVL EXT1 FAM114A1 FAM227B FAM228B FAM53B FBN1 FBXL13 FBXL7 FBXO21 FBXO32 FERMT2 FGFR1 FHL2 FIGN FILIP1L FIP1L1 FLNB FLRT2 FNIP1 FOS FOSB FOXO1 FOXP2 FRY FTO FYN GALNT10 GALNT17 GAREM1 GASK1B GATA4 GATA6 GATAD1 GHR GK5 GLI2 GLI3 GLIS3 GLRX GNA14 GOLGA8A GOLGA8B GPC6 GPSM2 GREB1 GREB1L GSE1 GTF2IRD2 GTF2IRD2B GULP1 HEATR5A HIVEP3 HLF HMGB1 HS3ST1 HSDL2 HSPE1 HTRA1 IFNAR2 IGF1R IGFBP5 IL1RAPL1 IL7 ILRUN INKA2 INSYN2A INSYN2B ITPR1 JAK1 KALRN KANK2 KANSL1L KAZN KCND2 KCNIP4 KCNMB2 KCNT2 KIAA1217 KIAA1328 KIAA1958 KIRREL1 KLF12 KLHDC2 KLHDC8A KLHL22 KLHL29 LAMA2 LAMC1 LARGE1 LDLRAD3 LGR4 LHFPL6 LIFR LIMA1 LMOD1 LPAR1 LRP6 LRRC8D LRRTM3 LSAMP LTBP4 LUC7L2 LUC7L3 MAGED1 MAGI1 MAGI2 MAK MAML3 MAOB MAP3K5 MAPK10 MAST4 MATN2 MCC ME3 MEIS1 MEIS2 MICAL3 MIPOL1 MLLT3 MLXIP MMP24 MPDZ MPRIP MRC2 MRPS28 MRTFA MRTFB MS4A7 MSH2 MSH6 MSI2 MTA3 MTAP MTCL2 MTERF4 MTUS1 MYH10 MYH11 MYLK MYO10 MYO15B MYO1D NAALADL2 NALF1 NAV3 NCALD NCAM1 NCKAP1 NCKAP5 NEGR1 NEO1 NFASC NFIB NFIX NHS NINL NLGN1 NLGN4X NPHP3 NR2F2 NR3C2 NR4A1 NRK NRP1 NUP160 PALLD PAM PARD3 PARD3B PARVA PATJ PAWR PBX1 PBX3 PCDH11X PCDH7 PCED1B PCNX2 PCSK5 PDE5A PDGFD PDGFRA PDZD2 PDZRN3 PDZRN4 PEG3 PELI2 PER1 PGR PID1 PITPNC1 PITPNM2 PKNOX2 PLA2G5 PLA2R1 PLCXD3 PLEKHA5 PLEKHH2 PLPP1 PLSCR4 POLR2J3 PPFIBP1 PPP1R15A PPP1R9A PPP2CB PPP2R3A PPP3R1 PRH1 PRICKLE2 PRKCA PRKD1 PRKG1 PROCR PRPF40B PRSS23 PTK2 PTPN13 PTPN21 PTPRD PTPRG PTPRK PTPRS PWWP3A PWWP3B RAB11A RABGEF1 RAD50 RAPGEF6 RASGRF2 RBFOX1 RBFOX2 RBM4 RBMS3 RBMX RBPMS RCL1 RDX RELCH RERE RESF1 RFTN1 RGS22 RHD RIN2 RNASET2 ROBO1 ROBO2 ROR1 ROR2 RORA RPA3 RPH3AL RPP38 RPRD2 RUFY3 RUNX1T1 RYK RYR2 SARNP SCD5 SCMH1 SCN7A SDK1 SEC13 SEC14L2 SECISBP2 SEMA3C SEMA6A SEPTIN11 SEPTIN2 SEPTIN7 SEPTIN9 SERPINE1 SETBP1 SGCD SGCE SGK1 SH3D19 SHISA6 SHOC1 SIGLEC11 SIMC1 SLC12A2 SLC16A4 SLC16A9 SLC25A12 SLC25A17 SLC35D4 SLC40A1 SLC49A4 SLC60A2 SLC6A6 SLC7A14 SMAD3 SMG6 SMOC2 SMURF1 SNCAIP SNED1 SNRNP70 SOBP SOD2 SORBS2 SOX4 SOX5 SPARCL1 SPDYE3 SPDYE5 SPECC1L SPSB1 SPTBN1 SRPX2 SRRM2 SRSF5 SSBP3 ST3GAL3 ST3GAL4 STAMBPL1 STARD9 STK17A STK33 STX16 STXBP5L SUGCT SVIL SYNE2 SYNPO2 SYT1 SYTL4 TACR1 TAFA2 TANC1 TASOR TASOR2 TBC1D4 TBL1X TCF7L1 TCF7L2 TCHP TEAD1 TENM4 TFDP2 THSD7A THUMPD1 TJP1 TMBIM4 TMEM14B TNRC6A TNRC6C TNS1 TNXB TPM1 TPM2 TPST1 TRERF1 TRMT11 TRPC1 TSBP1 TSHZ2 TSPAN5 TSPAN9 TSPYL2 TTC19 TTC28 TTC3 TTC8 TTLL3 TUG1 TVP23C UBE2W UBXN8 UQCC5 USP13 VGLL4 VSTM4 WDR12 WDR73 WIPF3 WT1 WWTR1 XRRA1 YAP1 ZBTB16 ZBTB46 ZEB1 ZFPM2 ZFYVE9 ZNF280D ZNF431 ZNF462 ZNF521 ZNF532 ZNF544 ZNF565 ZNF618 ZNF626 ZNF704 ZNF98 ZRANB2 ZSWIM5
Column: ACEL-25-e70288-s001.xlsx-Middle_vs_Young_up_DEG-Mac_CD163

Paper: PMC12740089 (part 4 of 10)
